Paper: PMC3965835
Gene lists read by software from the paper's tables and supplementary files (Rummagene). Names were converted to human gene symbols, whatever the organism studied; row order is not kept.

Column: mp2013186a.nxml--Gene_symbol
Caption: in classifier score. We also provide the full 237 SNPs relevant to our classifier (**Table 1**)  List of all 237 SNPs for ASD classifier in the CEU Cohort, 2 organised from highest to lowest median weightingsKCNMB4GNAO1GRM5INPP5DADCY8CACNA2D3PDGFDADCY3PIK3C2GCACNA1ACALM1ERBB4PTPRRCACNA1CGSK3BDNA2ZRANB3ACMSDTRIM2FOXN3TCF7L1PPP2R5CITGA4GNALPRKG1CNTNAP2HLA-DQB2PRKCBPLCG2LINC00340PRKG2FHITCTBP2PARK2GNA14OR52L1DLGAP1CUL4BKCNMA1PDE4BCALM3PDE4DGABBR2NFAT5WWP2KCNMB2SKP2OR52A6OR4D6CD40PDE10APLCB4ATP2A3NEDD5PRKCEGRID2HSPB1RPTORRYR3GUCY1A2PPM1AFANCLPLA2G4AGRIK4GRIK2PPP5CPPP1R12BGNG12ITPR2CACNB2UBR5CACNG2UBE2J1PLA2G4ESORBS2AIRECAMK2AMAP4K1ITPAIL6OR51E3PRKAA1CREBBPHK1RYR2OR5A2GNA01MGRN1NOS1TUBB3OR2F2MAP3K4EGFRAK5RFTN1TSC2RASGRF2TRIP10ADCY10CACNA1BPACS1N1
Genes (96): ACMSD ADCY10 ADCY3 ADCY8 AIRE AK5 ATP2A3 CACNA1A CACNA1B CACNA1C CACNA2D3 CACNB2 CACNG2 CALM1 CALM3 CAMK2A CD40 CNTNAP2 CREBBP CTBP2 CUL4B DLGAP1 DNA2 EGFR ERBB4 FANCL FHIT FOXN3 GABBR2 GNA14 GNAL GNAO1 GNG12 GRID2 GRIK2 GRIK4 GRM5 GSK3B GUCY1A2 HK1 HLA-DQB2 HSPB1 IL6 INPP5D ITGA4 ITPA ITPR2 KCNMA1 KCNMB2 KCNMB4 MAP3K4 MAP4K1 MGRN1 NFAT5 NOS1 OR2F2 OR4D6 OR52L1 OR5A2 PDE10A PDE4B PDE4D PDGFD PIK3C2G PLA2G4A PLA2G4E PLCB4 PLCG2 PPM1A PPP1R12B PPP2R5C PPP5C PRKAA1 PRKCB PRKCE PRKG1 PRKG2 PRKN PTPRR RASGRF2 RFTN1 RPTOR RYR2 RYR3 SEPTIN2 SKP2 SORBS2 TCF7L1 TRIM2 TRIP10 TSC2 TUBB3 UBE2J1 UBR5 WWP2 ZRANB3
